Paper: PMC9892830
Source: Rummagene, which extracts columns of genes from supplementary tables. Genes are given as human symbols even where the study used another organism, and not in the table's order.

Column: MOL2-17-261-s002.xlsx-Up_plasma_protein-Gene_symbol
Caption: is demonstrated by high correlation of the protein expression among the IS channels (Fig. **S2**)  Table S2. Differential expression analysis and KEGG enrichment of proteome, related to Fig. 1 and Fig. 2  Click here for additional data file
Genes (187): A1BG, ACTA2, ACTC1, ACTG1, ACTN1, ADH5, AGT, AKAP12, ALDH1B1, ANKIB1, ANKRD18A, ANTXR2, ANXA6, AOC3, AQP1, ARR3, ATP2B4, BAG2, BAG3, C4B, CAB39L, CACNA2D1, CALD1, CAMK2G, CAP2, CAV1, CAVIN1, CAVIN2, CC2D1A, CD109, CFL2, CKB, CMA1, CNN1, COL15A1, COL28A1, COL6A2, COL6A3, CORO1C, COX10, CRYAB, CSRP1, CTSG, DAPK3, DES, DMD, DNAJB4, DPYSL3, DSTN, DTNA, DUSP3, EHD2, EML1, ENO2, ESD, FERMT2, FLNA, FLNC, FN3K, GAP43, GC, GCC1, GJA1, GLIPR2, GNAO1, GNG12, GPT, GSTM3, H1-0, HEATR3, HPR, HSPA12A, HSPA12B, HSPA2, HSPB1, HSPB6, ILK, ITGA1, ITGA3, ITGA5, ITGA7, ITGB1, ITGB6, JAK1, LAMA4, LAMA5, LAMB2, LAMC1, LDB3, LDHA, LGALS1, LIMS1, LMOD1, LPP, LRRC8A, MAP1B, MAP3K20, MAP3K4, MCAM, MICALL1, MINAR1, MXRA7, MYH11, MYL1, MYL6, MYL9, MYLK, MYO1C, NCAM1, NEGR1, NEXN, NIBAN1, NID1, NID2, NLRP1, NOL3, NPEPL1, NUB1, NXN, OGN, OLFML3, PACSIN3, PARVA, PDLIM3, PDLIM4, PDLIM7, PFKM, PGM5, PKM, PLA2G4A, PLIN4, PLTP, PPP1R12A, PPP1R12B, PRELP, PRKCB, PRNP, PRPH, PYGM, RAB23, RBPMS, RHEB, RRAS, RSU1, RTN4, S100A9, SERPINC1, SERPIND1, SERPING1, SETD7, SGCD, SGCE, SIAE, SLC28A2, SLMAP, SMARCD1, SMTN, SORBS1, SPON1, SPTAN1, STOM, STON1, STX2, SVIL, SYNM, SYNPO2, TACC2, TAGLN, TGFB1I1, TGFBI, THBS4, TIMP1, TLN1, TMOD1, TNC, TNS1, TNXB, TPM2, TPM3, TPPP, TRIM47, TRIP12, TUBB6, UCHL1, USH1C, VCL, ZYX

Column: MOL2-17-261-s002.xlsx-Down_plasma_protein-Gene_symbol
Genes (38): ABRACL, AGR2, ATP2A3, BCAS1, CALR, CDH17, CYP2S1, CYP3A5, DIS3, GFPT1, GFUS, GMDS, HPGD, HSP90B1, JCHAIN, LGMN, MANF, MCFD2, NCSTN, PDIA4, PKP3, PLS1, RAB27B, RAB3D, RPLP1, RPS28, SELENOS, SIRAL1, SPINK1, SSR1, STX18, SUB1, SULT1C2, TFF2, TM9SF3, TPD52, TTN, TXNDC5

Column: MOL2-17-261-s011.xlsx-Prediction_of_kinase_activity-Kinase_Gene; MOL2-17-261-s011.xlsx-Prediction_of_phospho_substrate-Kinase_Gene
Caption: previously reported therapeutic target in gastric cancer [38] (P < 0.05, Fig. 8B; Table **S4**)  Table S4. Prediction and validation of kinase activity based on phosphorylation and activity‐based protein profiling, related to Fig. 8  Click here for additional data file
Genes (113): AKT1, AKT3, ARAF, ATM, ATR, AURKA, AURKB, BCKDK, CAMK1, CAMK2A, CAMK2B, CAMK2D, CAMK2G, CAMK4, CDC7, CDK1, CDK14, CDK16, CDK2, CDK3, CDK4, CDK5, CDK6, CDK7, CHEK1, CHUK, CLK1, CLK2, CSNK1A1, CSNK1D, CSNK1E, CSNK1G2, CSNK1G3, CSNK2A1, CSNK2A2, DMPK, DYRK2, EEF2K, EIF2AK2, GRK1, GRK2, GRK3, GRK5, GRK6, GRK7, GSK3A, GSK3B, HIPK1, HIPK2, IKBKB, LATS1, MAK, MAP2K1, MAP2K2, MAP2K6, MAPK1, MAPK11, MAPK3, MAPK7, MAPK8, MAPKAPK2, MAPKAPK3, MAPKAPK5, MARK1, MARK3, MARK4, MOK, MTOR, NEK1, NEK2, PAK1, PAK2, PAK3, PAK4, PAK5, PAK6, PDK1, PDK2, PIM1, PKD1, PLK1, PLK2, PLK4, PRKAA1, PRKAA2, PRKACA, PRKACB, PRKACG, PRKCA, PRKCD, PRKCE, PRKCG, PRKCH, PRKCI, PRKCQ, PRKCZ, PRKD1, PRKDC, PRKG1, PRKG2, RAF1, ROCK1, RPS6KA1, RPS6KA2, RPS6KA3, RPS6KA5, RPS6KB1, RPS6KB2, SGK1, STK3, STK38, TGFBR2, TTK

Column: MOL2-17-261-s011.xlsx-Differential_activity_of_kinase-Genename
Genes (150): ABL2, AKT1, AURKA, BRAF, CAMK1, CAMK1D, CAMK2B, CAMK2D, CAMK2G, CAMK4, CAMKK2, CASK, CDC42BPB, CDK1, CDK10, CDK11A, CDK12, CDK13, CDK14, CDK17, CDK18, CDK19, CDK2, CDK5, CDK7, CDK9, CHEK1, CHEK2, CSK, CSNK1A1, CSNK1D, CSNK1G1, CSNK2A1, CSNK2A2, EGFR, EIF2AK2, EIF2AK4, EPHA1, ERN1, ERN2, FER, FES, FGR, FYN, GRK5, GSK3A, GSK3B, HCK, IKBKE, ILK, IRAK4, LATS1, LATS2, LIMK1, LYN, MAP2K1, MAP2K3, MAP2K4, MAP2K5, MAP2K6, MAP2K7, MAP3K1, MAP3K11, MAP3K12, MAP3K2, MAP3K3, MAP3K4, MAP3K5, MAP4K1, MAP4K2, MAP4K3, MAP4K4, MAP4K5, MAPK13, MAPK7, MAPK9, MAPKAPK3, MARK2, MARK3, MAST3, MAST4, MASTL, MST1R, MYLK, NEK1, NEK2, NEK4, NEK7, NEK8, NEK9, NME2, NUAK1, NUAK2, OXSR1, PAK4, PDPK1, PGK1, PHKG1, PHKG2, PKM, PKN1, PKN2, PLK1, PRKAA1, PRKAA2, PRKACA, PRKCA, PRKCB, PRKCD, PRKCH, PRKCI, PRKCZ, PRKD1, PRKD2, PRKD3, PRP4K, PTK2B, RIPK2, RIPK3, ROCK1, ROCK2, RPS6KA1, RPS6KA2, RPS6KA3, RPS6KA5, RPS6KB1, SGK3, SLK, SNRK, SRC, SRPK1, STK10, STK11, STK24, STK26, STK3, STK38, STK38L, STK4, SYK, TAOK1, TAOK2, TGFBR2, TLK1, TLK2, TNK2, ULK3, WNK3, WNK4, YES1

Column: MOL2-17-261-s011.xlsx-Prediction_of_phospho_substrate-Substrate_Gene
Genes (131): ABCF1, ACLY, AHNAK, ATXN1, BAG2, BCKDHA, BCKDK, BCL10, BCLAF1, CALD1, CANX, CARHSP1, CAV1, CBX3, CCDC6, CCNK, CDC42EP1, CFL1, CLIP1, CRIP2, CTNNA1, DDB2, DDX23, DES, EEF1B2, EEF2K, EIF4B, EIF5B, EPRS1, ERC1, ERCC5, FLNA, FTH1, GATAD2A, GOLGA4, GTF2F2, GTF2I, H2AX, HDAC1, HDAC2, HMGN1, HNRNPA1, HNRNPD, HNRNPK, HSP90AA1, HSPB1, HSPB6, ITGA4, ITIH2, IWS1, KLF3, L1CAM, LARP1, LCP1, LMNA, LSP1, MAP1B, MAP4, MARCKS, MARCKSL1, MATR3, MCM2, MYH10, MYH9, NES, NHERF1, NMT1, NOLC1, NPM1, NUCKS1, NUCLEOLIN, NUP214, OGFR, OXSR1, PAK2, PAK4, PCYT1A, PDAP1, PDCD5, PKP2, PLN, PML, PNN, PPIG, PRKAA1, PRKAB1, PRKAR1A, PRKAR2A, PRKAR2B, PRKCA, PRKCD, PRKRA, PRPF3, PSMA3, PTPN1, RAF1, RBM39, RPS6, S100A11, SDC2, SEC31A, SET, SLC9A1, SLK, SMARCC2, SON, SORBS1, SORBS3, SPTBN1, SRRM1, SRRM2, SRSF9, STX4, TACC2, TAGLN, TAGLN2, TJP1, TMPO, TNS1, TOP2A, TPD52, TPM1, TPPP, U2AF2, UBA1, VCL, VDAC1, VIM, YAP1, ZBTB7A, ZYX
